Gene lists read by software from the paper's tables and supplementary files (Rummagene). Names were converted to human gene symbols, whatever the organism studied; row order is not kept.

Genes (10): CCND3 CDK6 CDKN2C CREBBP E2F1 MAP2K7 MAPK6 MAPK8 MKNK1 RAF1
Column: supp_gkw245_nar-01917-x-2015-File013.xls-Sheet1-CaCo2
Caption: SUPPLEMENTARY DATA

Genes (14): CCNB2 CDKN2A EGR1 ELK1 GAPDH MAP2K1 MAP2K2 MAP2K4 MAP2K5 MAPK8 MYC NFATC4 PAK1 SFN
Column: supp_gkw245_nar-01917-x-2015-File013.xls-Sheet1-HCT116
Caption: SUPPLEMENTARY DATA

Genes (61): ACTB ARAF ATF2 B2M CCNA2 CCNB1 CCND1 CCND3 CCNE1 CDC42 CDK2 CDK4 CDK6 CDKN1A CDKN1B CDKN1C CDKN2A CDKN2B CDKN2C CHUK CREB1 CREBBP E2F1 EGR1 ELK1 ETS2 GRB2 HPRT1 HSPA5 JUN KRAS KSR1 LAMTOR3 MAP2K1 MAP2K3 MAP2K4 MAP2K5 MAP2K7 MAP3K1 MAP3K2 MAP3K4 MAPK1 MAPK12 MAPK14 MAPK6 MAPK8 MAPK9 MAX MKNK1 MST1 MYC NRAS PAK1 PRDX6 RAC1 RAF1 RB1 RPLP0 SFN SMAD4 TP53
Column: supp_gkw245_nar-01917-x-2015-File013.xls-Sheet1-HT-29
Caption: SUPPLEMENTARY DATA

Paper: PMC4872111
